Paper: PMC11530487 (part 2 of 2)
Gene lists read by software from the paper's tables and supplementary files (Rummagene). Names were converted to human gene symbols, whatever the organism studied; row order is not kept.

Column: 10238_2024_1512_MOESM1_ESM.xlsx-GSE_146587_DEGs-Gene_Symbol
Genes (943): ABCA6 ABCA8 ABCC8 ABI3BP ACACB ACADS ACAN ACTBL2 ACTG2 ADAM12 ADAMTS14 ADAMTS18 ADAMTS4 ADAMTS6 ADAMTSL3 ADCY5 ADCY9 ADGRE2 ADGRF5 ADGRL3 ADGRL4 ADH1B ADHFE1 ADRM1 AEBP1 AFAP1L1 AFF3 AGRN AGTR1 AGTRAP AHCYL2 AK1 AKAP19 AKAP7 AKR1B1 ALDH1A1 ALG8 AMPD2 ANGPT2 ANGPTL1 ANKRD12 ANLN ANO5 ANXA8L1 ANXA9 AOC3 APOC2 AQP8 AQP9 AREG ARG2 ARHGAP6 ARHGEF25 ARHGEF26 ARL4D ARRDC4 ASB2 ASB9 ASPA ASPHD1 ASPM ASXL3 ATAD2 ATAD3A ATOSA ATP11A ATP1A2 AUNIP AURKA B3GALT1 BAG2 BATF3 BCL2 BCL6B BEST4 BGN BMP3 BMP8A BOP1 BORA BRCA2 BTBD3 BUB1 BYSL C1QTNF5 C1QTNF7 C1orf21 C2 C2CD4A C2CD4B C3orf70 C5AR1 C6orf15 CA14 CA2 CA7 CABP7 CACNB2 CAD CALD1 CALM1 CAMK2G CAMK2N1 CAND2 CAP2 CAPN13 CASQ2 CAV1 CBFB CBLN2 CBX2 CBX4 CBX8 CBY2 CCBE1 CCDC136 CCDC25 CCDC69 CCDC71L CCDC86 CCK CCL26 CCL3 CCL3L3 CCL4 CCL7 CCNA2 CCND2 CCNF CCNO CCR8 CCT6A CD177 CD93 CDC25B CDC42BPA CDCA3 CDH15 CDH3 CDK4 CDKL1 CDKN2A CDKN3 CEBPB CEBPE CELSR3 CEMIP CENPA CENPE CENPF CENPN CENPW CEP41 CEP55 CEP72 CES3 CFAP45 CFB CFD CFI CFL2 CHEK1 CHI3L1 CHP2 CHPF CHSY3 CIPC CIRBP CKAP2 CKB CKS1B CKS2 CLCA4 CLDN1 CLDN14 CLDN23 CLEC11A CLEC3B CLEC4D CLEC5A CLMP CLPB CMTM5 CNIH3 CNN1 CNR1 CNTN3 COL10A1 COL1A1 COL1A2 COL3A1 COL5A2 COL7A1 COL8A1 COLGALT2 COXFA4L2 CPEB3 CPED1 CPNE7 CPXM1 CPZ CRTAP CRYBA2 CSE1L CSF3 CSF3R CSRP1 CST1 CST2 CST6 CTHRC1 CTLA4 CTNNA3 CTNND2 CTSK CWH43 CXCL1 CXCL10 CXCL11 CXCL2 CXCL3 CXCL8 CYP27B1 CYS1 DBNDD1 DCAF13 DCSTAMP DCUN1D5 DDIAS DDX21 DDX27 DES DGAT2 DHRS11 DHRS7C DHX37 DIO2 DKC1 DNAAF11 DNAJA1 DNAJB5 DNAJC2 DNTTIP1 DORIP1 DPEP1 DPF3 DPH2 DPP6 DPT DRAM1 DSCC1 DTYMK DUSP2 DUSP4 E2F5 ECI2 ECT2 EDNRA EEF2K EGFL6 EIF4E3 EML1 ENC1 ENDOD1 ENG ENPP6 ENTREP1 ENTREP2 EPB41L3 EPB41L4B EPHA7 EPHX2 EPHX4 EPOP EPSTI1 ERCC6L EREG ESPL1 ETFDH ETV4 ETV7 EVA1A EXOSC5 F2R F2RL3 FABP6 FAM107A FAM135B FAM162A FAM167B FAM180B FAM20A FAM89A FANCA FANCI FAP FAXDC2 FBXL22 FBXO25 FBXO30 FBXO5 FCGR2A FCGR3A FCN1 FGFR2 FHL1 FILIP1 FIRRM FJX1 FLNA FLNC FMO3 FNBP1 FNDC11 FOXF1 FOXM1 FOXN3 FOXQ1 FOXS1 FPR1 FPR2 FRMD3 FSCN1 FUOM FUT1 FXYD1 G0S2 GART GBA3 GCGR GDF11 GDNF GFRA2 GGCT GGT5 GHR GINS1 GJA4 GJA5 GJC1 GKAP1 GLP2R GLS2 GNAI1 GNAO1 GNG7 GNL3 GPER1 GPM6A GPR4 GPR68 GPR84 GPRASP1 GPX3 GREM1 GREM2 GRHL3 GRIK3 GRIN2D GRINA GSN GSTM2 GSTM4 GSTM5 GTF2IRD1 GTPBP4 GUCA2A GUCA2B GXYLT2 GZMB H2BC11 H2BC26 H3C15 HADH HAMP HAND1 HAND2 HAPLN3 HBA2 HCAR3 HECW2 HENMT1 HEPH HEYL HIGD1A HILPDA HLF HM13 HMGA1 HMMR HOXB2 HRCT1 HRK HSPA2 HSPB6 HSPB8 HSPD1 HSPH1 HTR4 HTRA4 HYAL2 HYAL3 ICAM1 ID2 IFI44 IFITM1 IFITM2 IFITM3 IFRD2 IGSF10 IL11 IL11RA IL1RN IL23A IL6R INCENP INHBA INHBB IRAK2 ISM1 ITGA11 ITGBL1 ITM2A ITM2C JAG2 JPH2 KANK2 KAT2B KBTBD11 KCNAB2 KCNB1 KCNE2 KCNIP3 KCNMB1 KCNMB2 KCTD4 KCTD9 KDR KIAA0319 KIAA0513 KIF14 KIF18A KIF20A KIF2C KIF5C KLC3 KLHDC1 KLHDC9 KLHL31 KLHL35 KRCC1 KRT24 KRT80 KYNU LACTB2 LAIR2 LARGE1 LDB3 LDHD LEF1 LGALSL LGI1 LHFPL4 LIF LIFR LILRA5 LILRB2 LIMK1 LIMS2 LMCD1 LMO3 LMOD1 LMTK3 LOX LPAR1 LRP8 LRRC32 LUM LY6D LY6E LYAR LYPLA1 MAB21L2 MACC1 MAD2L1 MAL MAMDC2 MAOA MAP6 MAPK4 MAT1A MCEMP1 MCM7 MDFI MEIS2 MELK MET METTL1 METTL24 MEX3A MFAP2 MFSD12 MMP1 MMP10 MMP11 MMP14 MMP28 MMP3 MMP7 MMS22L MND1 MOAP1 MORN5 MPC1 MRGBP MRGPRF MSI2 MSR1 MSRA MSRB3 MTBP MTFR1L MTHFD1L MTHFD2 MTMR9 MTUS1 MUSTN1 MXI1 MYBL2 MYC MYH11 MYL6 MYL9 MYLK MYOC MYOCD MYOM1 MYZAP MZT1 NAMPT NAP1L2 NAT10 NCAM1 NCAPD3 NCF2 NDC80 NDRG2 NEDD4L NEK2 NFE2L3 NIBAN1 NICOL1 NINJ2 NLGN1 NNMT NOD2 NOS3 NOTCH3 NOTCH4 NOVA2 NOX4 NPTX1 NPY1R NR3C2 NRXN1 NT5DC3 NTN1 NTRK3 NTSR1 NUF2 NUP155 NXT1 OAS2 OGN OLR1 ORC1 OSBPL3 OSM OTOP2 OXTR P2RY1 P2RY6 P3H2 PACC1 PAFAH1B3 PAICS PAMR1 PAQR4 PARP14 PCDH12 PCDH17 PCDH20 PCM1 PCOLCE2 PCSK2 PCSK5 PDCD2L PDCD4 PDE6A PDE9A PDGFRB PDPN PDZRN4 PFDN4 PGF PGM5 PGR PIGZ PIMREG PINK1 PITPNM3 PJA2 PKIB PLA1A PLA2G5 PLAC9 PLAU PLCD4 PLCE1 PLEKHG4 PLEKHN1 PLIN4 PLK1 PLN PLP1 PLPP1 PLPP4 PLTP PLVAP PMAIP1 PMCH PMEPA1 PNCK PNPLA7 PODNL1 PODXL POLR1G POP1 POPDC1 POPDC2 PPARGC1A PPARGC1B PPP1R12B PPP1R14A PPP1R14B PPP1R3C PPP2CB PPP2R3A PRAM1 PRELP PRICKLE2 PRIMA1 PRKAR2B PRKCA PRMT3 PRR19 PRR7 PRRX1 PRRX2 PRUNE2 PSAT1 PSD PSRC1 PTCHD1 PTGDR PTGDR2 PTGS1 PTK7 PTPN21 PTRH1 PTTG1 PUM3 PUS1 PUS7 PYCR1 RAD18 RAD54B RAE1 RANGAP1 RAP1A RAVER2 RBFOX3 RBM24 RBM28 RBPMS2 RCAN2 RCL1 RCN1 RCN3 RDH5 RECQL4 REG1A REG1B RERGL RETN RETREG1 RFC3 RFC4 RGMA RGS16 RGS9 RHBDF2 RHEBL1 RHOU RHPN1 RIC3 RIPK2 RNASE2 RNASEH2A RNASEL RNF112 RNF150 RNF152 RNF24 ROBO4 RPL22L1 RRP12 RRP9 RRS1 RSPO2 RTEL1 RUMY1 RUMY4 RUNX1 RUVBL1 RXRA RYR3 S100A11 S100A3 S100A8 S100A9 SAA2 SALL4 SBSN SCARA5 SCGN SCN4B SCN7A SELE SELENBP1 SELP SEMA6A SERPINE1 SERPINH1 SERTAD4 SETBP1 SFRP4 SFTA2 SGCG SH3BGRL SHISA2 SHISA3 SHMT2 SINHCAF SIX4 SKA3 SLC12A8 SLC16A10 SLC17A4 SLC19A1 SLC25A15 SLC25A22 SLC25A23 SLC25A32 SLC25A4 SLC26A2 SLC2A14 SLC2A3 SLC2A4 SLC2A9 SLC30A4 SLC38A5 SLC4A11 SLC4A4 SLC52A2 SLC6A16 SLC6A6 SLC6A8 SLC7A11 SLC7A5 SLC7A7 SLC8A2 SLC9A2 SLCO4A1 SLITRK6 SMAD4 SMAD9 SMIM5 SMOX SMPX SMTN SMYD1 SNAI1 SNRPF SNTB1 SNX1 SNX8 SOD2 SORBS1 SORBS2 SOX4 SOX9 SP6 SPC25 SPDL1 SPHK1 SPINK2 SPMIP6 SPOCD1 SPON2 SPP1 SRD5A1 SRF SRPX2 ST6GALNAC6 STC1 STC2 STIP1 STRA6 SULF1 SULT2B1 SUV39H2 SYNDIG1 SYNJ2BP SYNM SYNPO2 SYTL4 TACC2 TAFA2 TAGLN TBC1D16 TCEA3 TCEAL2 TDP1 TDP2 TEAD4 TENT5B TESC TEX11 TEX30 TG TGFB1I1 TGFBI TGFBR3 TGM2 THBS2 THRB THY1 TIE1 TIMELESS TIMP1 TLCD3A TLE5 TLR2 TLR3 TM2D2 TM4SF19 TMEFF2 TMEM132A TMEM35A TMEM74 TMIGD1 TMPRSS3 TMT1A TNFAIP6 TNFRSF10C TNFRSF12A TNFRSF4 TNFRSF6B TNFRSF8 TNFSF4 TNS1 TNXB TOMM34 TOP2A TOX TP53INP2 TPD52L2 TPM1 TPM2 TPX2 TRAIP TREM1 TREM2 TRIB3 TRIM36 TRIP13 TSPAN7 TTK TTYH3 TUB UBD UBE2C UBE2QL1 UBE2S UBE2T UBFD1 UBTD1 UCN2 UGDH UGP2 UGT1A6 UGT1A8 ULBP2 URB2 UST VAPA VASN VCAN VEGFA VEGFC VEGFD VGF VMO1 VPS13D VSNL1 VSTM1 VSTM2A WDR12 WDR4 WNT2 WNT5A WSCD1 XK XKR4 XPOT ZBED2 ZER1 ZFP2 ZMAT4 ZMIZ2 ZNF415 ZNF469 ZNF536 ZNF540 ZNF575 ZNF652 ZNF658 ZNF671 ZPR1 ZSWIM4 ZYG11B ZZEF1

Column: 10238_2024_1512_MOESM1_ESM.xlsx-Common_DEGs-Gene_symbol
Genes (85): AKAP19 ANLN ANO5 AQP8 ARRDC4 CA7 CDH3 CEP72 CHI3L1 CKS2 CLCA4 CLDN1 CLEC3B CXCL1 CXCL11 CXCL3 DPEP1 ENC1 EPB41L3 EPHX4 EREG ETFDH ETV4 EXOSC5 FAM89A FOXQ1 GREM2 GTF2IRD1 GUCA2A GUCA2B HILPDA HSPH1 IFITM1 IL6R INHBA ITM2A KRT80 LRP8 LY6E MACC1 MAOA MMP1 MMP10 MMP28 MMP3 MMP7 MXI1 MYC NFE2L3 NPY1R NXT1 P2RY1 PLP1 PLPP1 PMEPA1 PRKAR2B PUS7 RAD54B RCAN2 RCN1 REG1A RHBDF2 S100A11 SCARA5 SETBP1 SINHCAF SLC4A4 SLC7A5 SNTB1 SOX9 SRPX2 STC2 TEAD4 TESC THRB TIMP1 TMPRSS3 TNFRSF12A TP53INP2 TPX2 TRIB3 TSPAN7 UBE2C UBE2S VSNL1
